Gene lists read by software from the paper's tables and supplementary files (Rummagene). Names were converted to human gene symbols, whatever the organism studied; row order is not kept.

Genes (9): VWC2 PAX3 PXDN PAX6 FMOD TSPAN7 HSPB7 SULF1 NFATC4
Column: v1.xml-Table_4-Gene

Paper: PMC11606054
